Paper: PMC8823247
Source: Rummagene, which extracts columns of genes from supplementary tables. Genes are given as human symbols even where the study used another organism, and not in the table's order.

Column: jitc-2021-003527supp001.xlsx-TS2_Genesets-Symbol
Genes (181): GFI1, ADAMTS15, SULT1C4, CUBN, MMP17, PSMB10, SH2D1A, MMP16, CD38, PIM2, CAV1, SPOCK1, ANGPTL4, ADAMTS10, CXCL3, TGFA, CXCL13, SFRP2, ADAM7, PLAU, SLC5A1, MMP27, ADAM19, FBN1, IFNG, CYP2J2, ADAMTS6, ADAMTS12, ADAM30, CD3E, ADAMTS5, STAT1, PRLR, ADAM10, ACADL, MMP25, TIGIT, LAG3, CD3G, ADAM2, ADAM33, ADAMTS20, ADAMDEC1, CMKLR1, NKG7, KRT19, DIO1, ATP6V0A4, PVALB, IL6, CD96, PIGR, ADAM20, ITK, CYP2B6, GZMA, ADAM23, ADAM29, THEMIS, FN1, MMP14, KLRD1, ADAM8, CXCR6, MMP26, ADAMTS1, MMP28, GPR18, MMP2, CXCL9, MMP13, EOMES, JCHAIN, CST7, ALDOC, CCL5, ADAM21, EMP3, ADAM28, GRAP2, SLC6A13, MMP10, ADAM11, CD2, KNG1, ADAMTS16, CXCL1, SLC22A8, MMP1, SIT1, CDH17, KCNA3, FOXC2, CA9, PDCD1LG2, ADAM18, GLYAT, CD34, HLA-DRB1, IL7R, ADAMTS13, MMP24, C1QA, SLC5A12, ADAMTS7, CD276, ADAM22, CD8A, ADAMTS4, ADAMTS14, ADAM12, LRP2, NLRC3, LOX, MMP15, MMP12, MMP8, ADAMTS8, CALD1, IDO1, CDH16, SFRP1, PSTPIP1, PTGS2, CD27, NOSTRIN, TNC, MMP19, ADAM15, PPP1R1A, AIM2, CD247, SLC17A4, A1CF, EYA1, TNFAIP6, SLPI, FLNA, SLC17A3, SORCS3, ADAMTS17, KDR, CP, ERBB4, CD8B, CXCL2, NCAM1, ADAMTS18, CATSPERG, CD6, HLA-E, ADAMTS2, MMP9, ADAM17, SCGN, GRIN2A, ANXA9, MMP21, VEGFA, CD274, MMP7, MAP7D2, HLA-DQA1, CD244, MMP20, ADAM9, STK39, FGA, MMP11, PRF1, ADAMTS9, PECAM1, CXCL8, PFKFB2, ADAMTS3, MMP3, PGF, TRAT1, ATP6V0D2, ADAMTS19, ESM1

Column: jitc-2021-003527supp001.xlsx-TS6_HALLMARK_GSEA_shared-Symbol
Genes (103): ECH1, DDIT4, UGDH, PGM3, KRT8, CP, CYB5B, PFKP, ETFDH, BCKDHB, SLC2A1, PLOD2, INPP4B, PDK3, IGFBP3, TES, HK2, PGF, NEDD4L, SLC38A2, SPRR3, SERPINB2, ERRFI1, GLRX, ACADVL, ZNF292, SUCLA2, SPAG4, P4HA1, S100A10, PLOD1, ALOX12B, ADM, TNFAIP3, LXN, FDXR, GNAI3, SLC37A4, SERINC1, ACSM3, FGL2, NT5E, HMGCL, ADD3, ANGPTL4, SDC4, GPD2, TENM2, RORA, SDC2, ALDOB, CYP4A11, HS2ST1, CYB5A, MAP3K1, ALDH3A2, HSD17B11, RIT1, AOC3, PTPRG, DHCR24, IDI1, PDK1, EPHX1, CCND1, LOX, HMGCS2, ADAMTS1, CXCR4, AGRN, PHGDH, NDRG1, SCD, KRT13, STARD4, HAO2, FABP1, NHERF1, PLIN2, CD36, ECI2, GBE1, STEAP4, HIBCH, ELOVL6, LGALS1, IGFBP5, SOX9, ALDH1A1, IER3, TMEM45A, CTSC, GPD1, PGK1, VEGFA, LMAN1, STC1, MAOA, ACADL, RAB4A, HMGCS1, PCK1, TFF2

Column: jitc-2021-003527supp001.xlsx-TS7_MMPs_limma_bl_bl-Symbol
Genes (61): MMP26, ADAMTS14, ADAMTS17, MMP12, ADAM12, MMP10, MMP13, ADAM22, MMP17, ADAM10, MMP16, MMP3, ADAM8, ADAMTS5, ADAM21, ADAMTS20, ADAM15, ADAMTS16, ADAMTS3, MMP27, ADAM19, MMP23B, ADAMTS9, ADAMTS2, MMP28, ADAMTS8, ADAMTS6, ADAM33, MMP14, ADAM23, ADAMTS13, ADAM2, MMP1, MMP20, MMP25, ADAMTS12, ADAM17, MMP21, MMP9, MMP2, ADAMTS15, MMP7, MMP15, ADAM18, ADAMTS1, ADAMTS4, ADAM9, ADAMTS7, ADAM29, MMP11, ADAMTS10, ADAM30, ADAM20, ADAM11, MMP24, MMP19, ADAM7, ADAMTS19, MMP8, ADAM28, ADAMTS18
